Paper: PMC11447205
Source: Rummagene, which extracts columns of genes from supplementary tables. Genes are given as human symbols even where the study used another organism, and not in the table's order.

Column: 41598_2024_74636_MOESM2_ESM.xlsx-18_ICD_gene_signatures-Unnamed_1
Genes (1487): AATF, ABCA2, ABCB9, ABCC1, ABHD2, ABHD4, ABL1, ABL2, ACAA2, ACACA, ACER2, ACKR3, ACO1, ACP2, ACP5, ACSF2, ACSL1, ACSL3, ACSL4, ACSL5, ACSL6, ACVR1, ACVR1B, ADCY10, ADGRE2, ADGRG1, ADORA1, ADPRS, ADRA1A, ADRB2, AEN, AFP, AGA, AGER, AGT, AGTR2, AIFM1, AIFM2, AIM2, AIRE, AKR1C1, AKR1C2, AKR1C3, AKT1, AKT2, AKT3, ALOX12, ALOX15, ALOX5, AMBRA1, ANGPTL2, ANGPTL4, ANKRD13C, ANXA5, ANXA6, AP1B1, AP1G1, AP1M1, AP1M2, AP1S1, AP1S2, AP1S3, AP3B1, AP3B2, AP3D1, AP3M1, AP3M2, AP3S1, AP3S2, AP4B1, AP4E1, AP4M1, AP4S1, APAF1, APOBEC3G, APPL1, AR, ARF1, ARF6, ARHGEF2, ARHGEF7, ARL6IP5, ARL8B, ARMC10, ARRB2, ARSA, ARSB, ARSG, ASAH1, ASAH2, ATF3, ATF4, ATF6, ATG101, ATG13, ATG14, ATG2A, ATG2B, ATG5, ATG7, ATM, ATP10B, ATP13A2, ATP23, ATP2A1, ATP2A3, ATP5IF1, ATP5MC3, ATP6AP1, ATP6V0A1, ATP6V0A2, ATP6V0A4, ATP6V0B, ATP6V0C, ATP6V0D1, ATP6V0D2, ATP6V0E1, ATP6V0E2, ATP6V1A, ATP6V1B1, ATP6V1B2, ATP6V1C1, ATP6V1C2, ATP6V1D, ATP6V1E1, ATP6V1E2, ATP6V1G1, ATP6V1G2, ATP6V1H, ATP7A, ATP7B, AUP1, AURKA, AVP, BACH1, BAD, BAG1, BAG3, BAG5, BAG6, BAK1, BAX, BBC3, BCAP31, BCAR1, BCL10, BCL2, BCL2A1, BCL2L1, BCL2L10, BCL2L11, BCL2L12, BCL2L14, BCL2L15, BCL2L2, BCL3, BCLAF1, BDKRB2, BDNF, BECN1, BID, BIK, BIRC2, BIRC3, BIRC5, BIRC6, BLK, BLOC1S1, BLOC1S2, BMF, BMP4, BMP5, BMP6, BMPR1B, BNIP3, BNIP3L, BOK, BORCS5, BORCS6, BRAF, BRCA1, BRCA2, BRMS1, BRSK2, BSG, BST2, BTK, C9orf72, CA9, CAAP1, CALCOCO2, CALR, CAMK2B, CAMKK2, CAMP, CAPN1, CAPN2, CAPNS1, CARS1, CASP1, CASP10, CASP12, CASP2, CASP3, CASP4, CASP5, CASP6, CASP7, CASP8, CASP8AP2, CASP9, CAV1, CBL, CBS, CCAR2, CCDC178, CCK, CCN1, CCN2, CCN6, CCND1, CCR4, CCR7, CD14, CD151, CD164, CD24, CD27, CD28, CD300A, CD36, CD38, CD3E, CD4, CD44, CD5, CD63, CD68, CD70, CD74, CD84, CD8A, CD8B, CDC37, CDC42, CDCP1, CDH1, CDH2, CDH3, CDIP1, CDK11A, CDK11B, CDK4, CDK5, CDK5R1, CDK6, CDKN1A, CDKN1B, CDKN2A, CDKN2D, CDKN3, CEACAM1, CEACAM3, CEACAM5, CEACAM6, CEBPB, CEMIP, CFD, CFLAR, CHAC1, CHCHD10, CHEK2, CHGA, CHMP1A, CHMP2A, CHMP2B, CHMP3, CHMP4A, CHMP4B, CHMP4C, CHMP5, CHMP6, CHMP7, CHUK, CIB1, CIDEB, CISD1, CISD2, CLDN1, CLEC16A, CLN3, CLN5, CLNK, CLTA, CLTB, CLTC, CLTCL1, CLU, COA8, COL13A1, COL2A1, COL4A2, CP, CPEB2, CPLX2, CPT1A, CPTP, CRADD, CREB3, CREB3L1, CRH, CRIP1, CRYAB, CS, CSF1, CSF2, CSF3, CSNK2A1, CSNK2A2, CSPG4, CTDSP2, CTH, CTNNA1, CTNNB1, CTNND1, CTNS, CTSA, CTSB, CTSC, CTSD, CTSE, CTSF, CTSG, CTSH, CTSK, CTSL, CTSO, CTSS, CTSV, CTSW, CTSZ, CTTN, CUL1, CUL2, CUL3, CUL4A, CUL5, CX3CL1, CX3CR1, CXCL1, CXCL12, CXCL8, CXCR3, CXCR4, CYBB, CYCS, CYLD, CYP1B1, DAB2IP, DAP, DAP3, DAPK1, DAPK2, DAPK3, DAPL1, DAXX, DBH, DBT, DCC, DCN, DDIAS, DDIT3, DDIT4, DDRGK1, DDX3X, DDX47, DDX5, DEDD, DEDD2, DEF8, DELE1, DEPDC5, DEPP1, DEPTOR, DHRSX, DIABLO, DIAPH1, DIDO1, DLAT, DLD, DLST, DNAJA1, DNAJC10, DNASE2, DNASE2B, DNM1L, DOCK1, DPF2, DPP4, DRAM1, DRAM2, DSTYK, DYRK2, E2F1, E2F2, EDA2R, EDIL3, EEF1A1, EEF1A2, EEF2K, EGF, EGFR, EIF2AK2, EIF2AK3, EIF2AK4, EIF2S1, EIF4G1, EIF4G2, ELANE, ELAPOR1, ELK1, ELL3, EMC2, ENO1, ENTPD1, ENTPD4, EP300, EPHA2, EPHB6, EPM2A, EPO, ERBB2, ERBB3, ERCC4, ERCC6, ERN1, ERN2, ERO1A, ERP29, ETV4, EXOC1, EXOC4, EXOC7, EXOC8, EYA1, EYA2, EYA3, EYA4, EZH2, EZR, FADD, FADS2, FAF1, FAIM, FAIM2, FAM162A, FANCD2, FAS, FASLG, FASN, FASTK, FBH1, FBXL2, FBXO7, FBXW7, FDFT1, FDX1, FEM1B, FER, FERRY3, FES, FEZ1, FEZ2, FGA, FGB, FGF10, FGF2, FGFR1, FGFR3, FGG, FGR, FHIT, FIGNL1, FIS1, FLCN, FN1, FNIP2, FOXF1, FOXK1, FOXK2, FOXO1, FOXO3, FOXP3, FSTL1, FTH1, FTL, FTMT, FUCA1, FXN, FYCO1, FYN, FZD5, FZD9, G0S2, G6PC2, G6PD, GAA, GAB2, GABARAP, GALC, GALNS, GAPDH, GATA1, GATA2, GATA4, GBA1, GCC2, GCLC, GCLM, GCSH, GDF2, GDNF, GFAP, GFRAL, GGA1, GGA2, GGA3, GGCT, GHITM, GIT1, GLA, GLB1, GLI2, GLO1, GLS, GLS2, GLUD1, GLUD2, GM2A, GNAI2, GNAI3, GNPTAB, GNPTG, GNS, GOLGA2, GOT1, GPER1, GPR137, GPR137B, GPR15, GPR153, GPSM1, GPX1, GPX4, GRHL2, GRINA, GSDMA, GSDMB, GSDMC, GSDMD, GSDME, GSK3A, GSK3B, GSKIP, GSS, GSTP1, GUSB, GZMB, HACD2, HAVCR2, HAX1, HDAC1, HDAC6, HERC1, HERPUD1, HEXA, HEXB, HGF, HGS, HGSNAT, HIC1, HIF1A, HINT1, HIP1, HIP1R, HIPK1, HIPK2, HK2, HMCN1, HMGA1, HMGB1, HMGB2, HMGCR, HMOX1, HNRNPK, HPS6, HRAS, HRC, HRK, HSBP1, HSP90AA1, HSP90B1, HSPA1A, HSPA1B, HSPA5, HSPA8, HSPB1, HSPB8, HTR2B, HTRA1, HTRA2, HTT, HUWE1, HYAL1, HYAL2, HYOU1, ICAM1, IDS, IDUA, IFI16, IFI27, IFI27L1, IFI27L2, IFI6, IFNA1, IFNAR1, IFNAR2, IFNB1, IFNG, IFNGR1, IFNGR2, IGF1, IGF1R, IGF2R, IKBKB, IKBKE, IKBKG, IL10, IL10RA, IL12A, IL13, IL13RA2, IL17A, IL17RA, IL18, IL19, IL1A, IL1B, IL1R1, IL1RAP, IL2, IL20RA, IL33, IL4, IL4R, IL6, IL6R, IL7, ILK, INCA1, ING2, ING5, INHBA, INHBB, INS, INSRR, IQGAP1, IREB2, IRF1, IRF2, IRF9, IRGM, ITGA2, ITGA3, ITGA4, ITGA5, ITGA6, ITGA8, ITGAM, ITGAV, ITGB1, ITGB3, ITGB4, ITM2C, ITPR1, ITPR3, ITPRIP, IVNS1ABP, JAK1, JAK2, JAK3, JMY, JUN, KAT5, KAT8, KDM1A, KDM3A, KDM4A, KDR, KEAP1, KIF1B, KIF25, KIF2C, KIT, KITLG, KL, KLF12, KLHL22, KLHL3, KRAS, KRT18, KRT8, KXD1, LACRT, LAMA3, LAMB3, LAMC2, LAMP1, LAMP2, LAMP3, LAMTOR1, LAMTOR2, LAMTOR3, LAMTOR4, LAMTOR5, LAPTM4A, LAPTM4B, LAPTM5, LARP1, LAT, LAT2, LATS1, LCK, LEP, LEPR, LGALS1, LGALS12, LGALS3, LGALS8, LGALS9, LGMN, LIAS, LIPA, LIPT1, LIPT2, LMO3, LPAR1, LPAR2, LPCAT3, LRP1, LRRK2, LRSAM1, LTB4R2, LTBR, LTF, LY96, LYN, LZTS1, M6PR, MADD, MAEL, MAGEA3, MAN2B1, MANBA, MAP1LC3A, MAP1LC3B, MAP1LC3C, MAP2K1, MAP2K2, MAP2K5, MAP3K5, MAP3K7, MAP6, MAPK1, MAPK11, MAPK14, MAPK15, MAPK3, MAPK7, MAPK8, MAPK8IP1, MAPK8IP2, MAPK9, MAPT, MARCHF7, MARK4, MAVS, MAZ, MCL1, MCOLN1, MCU, MDM2, MEFV, MEGF11, MELK, MET, MFF, MFN2, MFSD8, MGAT5, MIA, MID2, MIF, MILR1, MKNK2, MLH1, MLKL, MLLT11, MLST8, MMP1, MMP11, MMP13, MMP2, MMP9, MNT, MNX1, MOAP1, MPO, MPV17L, MRGPRX2, MRTFA, MSH2, MSH6, MSLN, MSX1, MT1G, MT3, MTA1, MTCL1, MTCL2, MTCL3, MTDH, MTF1, MTM1, MTMR3, MTMR4, MTMR8, MTMR9, MTOR, MTUS2, MUC1, MUL1, MYBBP1A, MYC, MYD88, MYH14, MYH9, MYLK, MYO5A, NACC2, NAGA, NAGLU, NAGPA, NANOS3, NAPSA, NAT1, NBN, NCK1, NCK2, NCOA4, NDEL1, NDUFA13, NDUFS3, NEDD4, NEU1, NFATC4, NFE2L2, NFKB1, NFS1, NGF, NGFR, NHERF1, NKX3-1, NLE1, NLRC4, NLRP1, NLRP2, NLRP3, NLRP6, NLRP7, NME5, NMT1, NOC2L, NOD1, NOD2, NOG, NOL3, NONO, NOS3, NOTCH1, NOTCH3, NOX1, NOX3, NOX4, NPC1, NPC2, NPRL2, NQO1, NR4A2, NR4A3, NRAS, NRBP2, NT5C, NT5E, NTF3, NTRK1, NTRK2, NUPR1, OGG1, OLFM3, OPA1, OPTN, ORMDL3, OSBPL7, OTUB1, P2RX4, P2RX7, P4HB, PADI4, PAFAH1B2, PAK1, PAK2, PAK3, PAK4, PAK5, PARK7, PARP1, PARP2, PAWR, PBK, PCBP1, PCBP2, PCGF2, PCK2, PDCD10, PDCD4, PDCD5, PDCD6, PDCD6IP, PDGFB, PDGFRB, PDHA1, PDHB, PDIA3, PDK1, PDK2, PDK4, PDPK1, PDX1, PEA15, PEBP1, PELI3, PERP, PF4, PFKFB3, PGAM5, PGD, PHB1, PHB2, PHF23, PHIP, PHKG2, PHLDA2, PHLDA3, PI4KB, PIAS4, PIDD1, PIH1D1, PIK3C2A, PIK3C3, PIK3CA, PIK3CB, PIK3CD, PIK3CG, PIK3R1, PIK3R2, PIK3R3, PIKFYVE, PIM2, PIN1, PINK1, PIP4K2A, PIP4K2B, PIP4K2C, PIP4P1, PJVK, PLA2G15, PLA2G3, PLA2G4A, PLA2G7, PLAGL2, PLAT, PLAU, PLAUR, PLCG1, PLEKHF1, PLEKHM1, PLEKHM2, PLG, PLK1, PLK2, PLK3, PLPP2, PLSCR3, PMAIP1, PML, POLB, POLDIP2, POU4F1, POU4F2, PPARD, PPARG, PPIA, PPID, PPIF, PPM1F, PPP1CA, PPP1R13B, PPP1R15A, PPP2CA, PPP2R1A, PPP2R1B, PPP2R2A, PPP2R2D, PPP2R5A, PPP3CA, PPP3CC, PPP3R1, PPT1, PPT2, PRAG1, PRDX2, PRDX4, PRELID1, PRF1, PRKAA1, PRKAA2, PRKAB1, PRKAB2, PRKACA, PRKACG, PRKAG1, PRKAG2, PRKAG3, PRKCA, PRKCB, PRKCD, PRKCI, PRKCQ, PRKCZ, PRKD1, PRKDC, PRKN, PRKRA, PRNP, PRODH, PROM2, PRP4K, PRTN3, PSAP, PSAPL1, PSEN1, PSMD10, PSME3, PTEN, PTGDR, PTGDS, PTGIS, PTGS2, PTH, PTHLH, PTK2, PTK2B, PTK6, PTPMT1, PTPN1, PTPN11, PTPN2, PTPN22, PTPRC, PTRH2, PTTG1IP, PYCARD, QARS1, QSOX1, RAB34, RAB39B, RAB3A, RAB3GAP1, RAB3GAP2, RAB7A, RAB8A, RAC1, RAC2, RACK1, RAD9A, RAF1, RALB, RANBP9, RASIP1, RB1, RB1CC1, RBCK1, RBL2, RELA, RET, RETREG1, RETREG3, RFFL, RGR, RHEB, RHOA, RHOB, RHOG, RHOT1, RHOT2, RIPK1, RIPK2, RIPK3, RMC1, RNF146, RNF152, RNF181, RNF183, RNF186, RNF31, RNF34, RNF41, RNF5, ROCK1, RPL11, RPL26, RPL8, RPS27L, RPS3, RPS6KB1, RPS7, RPTOR, RRAGA, RRAGB, RRAGC, RRAGD, RRP8, RTKN2, RTL10, RUBCN, RUBCNL, RUFY4, RYR1, RYR2, S100A13, S100A4, S100A8, S100A9, SAT1, SAT2, SATB1, SCAF11, SCARB2, SCFD1, SCG2, SCN2A, SCOC, SCRT2, SDCBP, SEC22B, SELENOK, SELENOS, SEMA7A, SENP1, SEPTIN4, SERINC3, SERPINA1, SERPINE1, SESN1, SESN2, SESN3, SFN, SFPQ, SFRP1, SFRP2, SGMS1, SGPL1, SGPP1, SGSH, SH3BP4, SH3GLB1, SH3RF1, SHARPIN, SHC1, SHH, SHISA5, SIAH1, SIAH2, SIK1, SIK2, SIRPA, SIRT1, SIRT2, SIRT3, SIVA1, SKIL, SKP2, SLC11A1, SLC11A2, SLC17A5, SLC1A5, SLC25A5, SLC2A1, SLC31A1, SLC35F6, SLC38A9, SLC39A14, SLC39A8, SLC3A2, SLC40A1, SLC7A11, SLC8A1, SMAD3, SMAD4, SMCR8, SMG1, SMPD1, SNAI1, SNAI2, SNAP23, SNAPIN, SNCA, SNRNP70, SNW1, SNX16, SNX32, SNX4, SNX5, SNX6, SOD1, SOD2, SORL1, SORT1, SP1, SP100, SPAG9, SPATA2, SPHK2, SPIB, SPINK1, SPTLC1, SPTLC2, SQLE, SQSTM1, SRC, SREBF1, SREBF2, SRPX, SST, SSTR3, SSTR5, STAT1, STAT2, STAT3, STAT4, STAT5A, STAT5B, STAT6, STBD1, STEAP3, STING1, STK11, STK24, STK25, STK3, STK4, STRADB, STUB1, STX4, STXBP1, STXBP2, STYXL1, SUMF1, SUPT5H, SVIP, SYK, SYNPO2, SYTL4, SYVN1, TAAR5, TAAR9, TAB2, TAB3, TAF9, TAF9B, TBC1D14, TBC1D25, TBK1, TCF7L2, TCIRG1, TERT, TEX264, TF, TFDP1, TFDP2, TFEB, TFPT, TFRC, TGFB1, TGFB2, TGFBR1, THBS1, TICAM1, TICAM2, TIGAR, TIMM50, TIMP1, TIMP3, TIRAP, TLE1, TLE5, TLK2, TLN1, TLR2, TLR3, TLR4, TM2D1, TMBIM1, TMBIM6, TMC8, TMEM102, TMEM106B, TMEM109, TMEM117, TMEM14A, TMEM150A, TMEM150B, TMEM150C, TMEM161A, TMEM39A, TMEM39B, TMEM59, TNF, TNFAIP3, TNFRSF10A, TNFRSF10B, TNFRSF10C, TNFRSF12A, TNFRSF19, TNFRSF1A, TNFRSF1B, TNFRSF25, TNFSF10, TNFSF12, TNK2, TOMM7, TOPORS, TP53, TP53BP2, TP53INP1, TP53INP2, TP63, TP73, TPCN1, TPCN2, TPD52L1, TPM1, TPP1, TPT1, TRADD, TRAF1, TRAF2, TRAF5, TRAF7, TRAP1, TREM2, TRIAP1, TRIB3, TRIM13, TRIM14, TRIM21, TRIM22, TRIM27, TRIM31, TRIM32, TRIM34, TRIM38, TRIM39, TRIM5, TRIM6, TRIM65, TRIM68, TRIM8, TRIML1, TRIML2, TRPM7, TSC1, TSC2, TSG101, TSLIG3A, TSPO, TUBB3, TWIST1, TXNDC12, TYK2, TYROBP, UACA, UBA5, UBB, UBE2C, UBE2K, UBE2U, UBE4B, UBQLN1, UBQLN2, UBQLN4, UCHL1, UFC1, UFL1, UFM1, ULK1, UMOD, UNC13D, UNC5B, UQCRC1, URI1, USP10, USP13, USP21, USP28, USP30, USP33, USP36, USP47, UVRAG, VAMP7, VAMP8, VDAC1, VDAC2, VDAC3, VEGFA, VNN1, VPS13C, VPS13D, VPS26A, VPS26B, VPS33A, VPS33B, VPS35, VPS37A, VPS4A, VTN, WAC, WASHC1, WDFY3, WDR24, WDR35, WDR41, WDR6, WDR81, WIPI2, WNT4, WWOX, XBP1, XIAP, YAP1, YBX3, YWHAB, YWHAE, YWHAG, YWHAH, YWHAQ, YWHAZ, ZBP1, ZBTB7A, ZC3H12A, ZC3HC1, ZDHHC3, ZEB1, ZEB2, ZFYVE16, ZKSCAN3, ZMPSTE24, ZMYND11, ZNF205, ZNF304, ZNF32, ZNF385A, ZNF385B, ZNF622, ZSWIM2
